Paper: PMC9445195
Source: Rummagene, which extracts columns of genes from supplementary tables. Genes are given as human symbols even where the study used another organism, and not in the table's order.

Column: Table_3.xlsx-S3-Table_S3_Other_HR-related_genes
Caption: addition, the mutational status of other HR-related genes was identified (list of genes in **Table S3**)  Click here for additional data file
Genes (17): ARID1A ATM ATRX BAP1 BARD1 BLM BRIP1 CDK12 KRAS NBN NF1 NRAS RAD50 RAD51 RAD51B RB1 WRN
